Gene lists read by software from the paper's tables and supplementary files (Rummagene). Names were converted to human gene symbols, whatever the organism studied; row order is not kept.

Genes (9): BECN1, CCL5, EGFR, FYN, LYN, MAVS, PIK3CD, PRKCA, TNFRSF9
Column: JCMM-28-e18034.nxml-TABLE_1-Gene_symbol

Paper: PMC10826448
